Paper: PMC11992827
Gene lists read by software from the paper's tables and supplementary files (Rummagene). Names were converted to human gene symbols, whatever the organism studied; row order is not kept.

Column: 13020_2025_1094_MOESM1_ESM.docx-8-Target_Name
Genes (24): AKT1 AR CASP3 CASP9 CAT CREB1 EGFR ESR1 HMOX1 IKBKB IL4 JUN MAPK1 MAPK14 MAPK3 MAPK8 MMP9 NOS2 PGR PPARA PPARG PTGS2 STAT1 VCAM1
